Paper: PMC9456703
Source: Rummagene, which extracts columns of genes from supplementary tables. Genes are given as human symbols even where the study used another organism, and not in the table's order.

Column: CAC2-42-868-s001.docx-1-Gene_symbol
Caption: (WHO) classification (2016). The clinicopathological information of these patients is summarized in Supplementary Table **S1**  Supporting information  Click here for additional data file
Genes (219): TRIM29, BICC1, HMOX1, IGF2BP2, SPHK1, NR2F2, EPCAM, PIR, ST14, CD55, IGFBP7, CDH3, PPL, ITGB1, FGF13, PTN, F2RL1, ENPP2, MMP13, KRT7, FBLN1, GPR87, TGM2, UGCG, ADAMTS1, DCBLD2, AQP1, NNMT, AGR2, FGF2, PTGER4, SERPINB5, CLCN3, CXCL12, S100A14, RAB25, LOXL2, TM4SF1, EPHA2, CDH1, ADIRF, EPB41L2, AKR1C1, KRT17, AQP4, DAPK1, ARID5B, ARL4C, FKBP11, PTGS2, EFEMP1, GALNT14, CHST15, IGFBP6, CXADR, SQOR, LPAR1, SRGN, TSPAN4, TXNIP, JAG1, ADAM9, KRT18, TIMP3, SACS, LGALS3, MTUS1, AKR1C2, NGFR, PLIN2, EPAS1, ARHGAP29, EPS8, KLF5, MMP3, S100A2, AHNAK2, DTX4, CCN1, LAMA3, GJA1, MMP12, EEF1A2, SNAI2, IGFBP2, NEDD9, SPINT1, SMURF2, CD24, VGLL1, GATA3, HGF, SLC12A2, MMP14, GFRA1, SIRPA, FOSL1, SLPI, ITGB4, ANGPT2, JUP, GALNT1, TNFRSF21, KIF11, LIMCH1, ST3GAL1, GALNT3, MT2A, MT1X, MAOA, PTGES, ARHGDIB, CDC50B, TNFAIP2, RGS20, MAGEA3, MMP9, AQP3, IL1A, BST2, TSPAN13, MSN, FZD4, EMP3, SERPINE1, PDGFC, MT1F, HMGA2, KCNN4, TGFBI, PLAC8, CSTB, FXYD3, RBPMS, SLC27A2, THBS1, COL6A2, ADAM8, DYNLT3, PKP3, TFPI2, TACSTD2, PSD, ESRP1, GJB3, CLDN7, GNG11, AXL, MAP1B, CXCL1, LIMA1, BDKRB2, COL4A1, WNT5A, S100A6, GRAMD2B, AQP2, COL4A2, PERP, CDA, GLIPR1, LAD1, MT1E, SCNN1A, NMU, FABP5, GSTM3, RHOBTB3, SH3YL1, KRT19, CLU, COL18A1, WWTR1, H2BC12L, AKR1C3, S100A4, MAPK13, ASAH1, RAC2, DSE, EHF, RAB31, VCAN, FYN, KCNMA1, TMSB4X, TUBA4A, CST6, KCNK1, ZNF22, RNF128, TPM2, FN1, CLDN4, TUBB6, CXCR4, ERAP2, KYNU, MT1HL1, PODXL, SFN, PLAGL1, MMP2, IGFBP3, CAPG, SOX9, MEST, TGFB1, OLR1, GLUL, VIM, MT1G, EFNB2, AKAP12, S100P, CTSH, H2BC12, DKK3, MAGEA6

Column: CAC2-42-868-s001.docx-2-Gene
Caption: (WHO) classification (2016). The clinicopathological information of these patients is summarized in Supplementary Table **S1**  Supporting information  Click here for additional data file
Genes (9): NOTCH1, DLL1, TUBB, NOTCH2, MYCN, DLL3, NOTCH3, HUWE1, NOTCH4
